Paper: PMC8220434
Gene lists read by software from the paper's tables and supplementary files (Rummagene). Names were converted to human gene symbols, whatever the organism studied; row order is not kept.

Column: TBSD_0_1937319.nxml--Gene_regulation
Genes (14): BRD2, BRD4, CSNK2A2, DNMT1, EEF1A1, EIF4E, EIF4E2, EIF4G1, EIF4H, HDAC2, LARP1, MKNK2, MRPS27, NUP98
